Paper: PMC10769272 (part 1 of 2)
Source: Rummagene, which extracts columns of genes from supplementary tables. Genes are given as human symbols even where the study used another organism, and not in the table's order.

Column: media-2.xlsx-Supp_Table_2-Unnamed_7
Caption: seven patients, including four CSF specimens from Non-Hodgkin’s B-cell lymphoma patients with leptomeningeal involvement (**Supplemental Table 1**)
Genes (1584): BANF1, TRAF3IP3, ANXA6, TES, ARHGAP9, CAP1, CKLF, LAPTM5, GPR183, SIVA1, STK17A, CD300A, CD24, NDUFB4, AAK1, PJA2, JAML, CCDC167, HERPUD1, GYPC, SEC31B, TMC6, ACTN4, AIF1, CALCOCO2, PFDN5, NRBP1, AUTS2, TSC22D3, EML4, ARL6IP5, SMARCB1, SERPINB6, SKAP2, CST3, CCT8, MTSS1, SNRPD2, LEF1, BUD31, WHAMM, HLA-E, DCTN3, TXK, LAG3, ZBTB38, ALOX5AP, RNASE6, HLA-DPA1, SMC6, TMEM154, LSM6, CTSZ, ATP5MF, KLHL14, KLF13, ATP5PD, SRRM2, GATAD1, NCF1, CNPY3, CD3G, ARPC4, PLEC, TIMM8B, TIMP1, RPS12, DOK2, PDIA6, PRDX6, MAML2, SUN2, IL2RA, CHD7, ANXA1, PDE3B, RGS2, DAPP1, CLNS1A, MRPL52, SPINK2, CTBP2, LENG8, RASGRP1, MYH9, PPP1R12B, DHRS7, HMGB1, UQCRB, BCL2A1, CUTA, RALGPS2, FCRL6, ELOC, MSN, TXNDC17, DOCK8, NSA2, RGS10, PARK7, DBI, NCR1, RPL7, CYBB, CD160, TNFRSF13C, ATP2B1, TTN, CD84, B2M, ECHS1, RBM39, RBL2, PLCG2, CDC42, HSPD1, NCAM1, STARD3NL, CFLAR, ELOB, ATP5ME, IGFBP7, PPP1R15A, LCK, SWAP70, S100B, COX7A2, BTN3A2, MAGOH, NOP53, PACS1, ARHGEF1, STING1, ATP5F1E, KRTCAP2, OGA, THOC7, ANXA5, VCL, RPS20, FAM107B, IL32, FILIP1L, CCT3, ANKRD36C, SCAF11, NICOL1, AKAP9, PPP1R10, ACTB, FBXL16, RPL10, GIMAP1, MYDGF, SPTAN1, PRDX1, SYTL2, TLR10, ARID1A, EPB41, LCP1, ADGRG1, NDUFC2, RPLP1, ROMO1, SF3B1, SOD1, PDGFD, SATB1, ODC1, SERP1, SUPT3H, TNFRSF18, C12orf75, POMP, PTP4A2, GZMM, SPIB, HP1BP3, GAB3, PDE4DIP, GLS, GMDS, FCRL5, HNRNPAB, PLEK, KLRC3, GLRX, ECH1, LSM5, PECAM1, H1-2, DTHD1, CD63, ITM2B, RPS5, ETFB, MARCHF1, PCSK7, LRBA, TNFSF14, RPL17, DYNLRB1, POLR2I, IFI44L, EVA1B, IL18RAP, NDFIP2, RNASET2, EIF3H, NDUFA12, RPL14, SYPL1, NR3C1, ZNF292, DAD1, RPS10, MDK, PHLDA1, RPL38, GDI2, LYN, LSM3, CAPZA1, SAMHD1, GCC2, PSMB9, PRKCB, ANAPC11, PRKCA, RUNX2, ETS1, PTPRE, IL7R, HLA-B, CEMIP2, RPS28, EIF3G, CYB561A3, CLEC2B, EIF4G2, S1PR1, IER5, XBP1, TBC1D4, PRDX5, TMIGD2, NAA38, RASSF6, RNF125, EIF4B, ARLN, NDUFAB1, XCL1, ATF7IP, TKT, ATP6V1F, SPTBN1, ILF2, COX6C, MCTP2, MT-ND5, CD3D, APRT, PTPN3, DNAJB1, CAMK4, KTN1, RTRAF, NIBAN3, PPM1G, STAG3, NEK7, SLC44A1, SEC62, JAK1, TMEM230, CIAO2B, EZR, RPS19, BTG1, CBLB, CD72, TMSB10, ZFP36L1, RFLNB, DSTN, UTRN, RNF167, ARAP2, PTGER4, RPL21, RPS27A, PSAP, STOM, SERINC5, RPL36, POLR2J, PARP1, CCR7, UBE2J1, PLAAT4, RPL18A, WDR83OS, CCDC191, SS18L2, GADD45A, IPCEF1, CDK2AP2, SCML4, HLA-DRB5, KLRF1, RPL41, TCF4, RIN3, CD48, AIP, RPL24, RPL4, STAT3, ABRACL, IFI27L2, GMCL1, SMG1, CD27, KLRC1, POU2AF1, MBD4, RSRP1, LPIN2, HMOX1, ACADM, COX5B, CDC42EP3, SSBP1, GNG2, EIF2AK2, DHRS3, CD79B, LCP2, KRT10, ANP32B, OASL, NT5C, DYNLL1, CTSS, C1orf21, LIMS1, RNASEH2B, NOTCH1, MDFIC, CD8B, SAT1, TMEM14B, GATA3, PRDM1, CRTC3, ELOVL5, EMB, JPT1, SRGAP3, F2R, OXNAD1, TRIR, VDAC2, ACTG1, CHMP5, TWF2, HELB, SON, PAG1, ATP5MC2, CD37, SSR3, SNRPB, PMAIP1, PTPN7, MAF, CYLD, CARS1, ST8SIA1, RPS16, CDK13, SMDT1, TALDO1, STAT4, NDUFB3, RCSD1, CASP4, ASH1L, H2AJ, CDV3, TNFRSF25, CREM, FLT3LG, RPS26, UBE2Q2, IQGAP1, FUS, NOP10, HINT1, CD6, CD247, ATP5F1A, PYHIN1, GABARAPL2, CD4, UBXN11, SRP9, EEF1A1, MYO1G, ARHGAP30, CALM3, SLC25A5, IL4R, EXOSC9, RPL37A, PCID2, HSPA8, NCALD, THEM4, TRIM44, EIF3I, HDDC2, MRPL20, MACF1, PARP8, RBIS, MAST4, CAPN2, UPP1, ARHGAP45, PLEKHF1, DDX5, RPL31, TSTD1, TOB1, HLA-A, SLC4A7, H3-3B, SEC11C, SERBP1, MKNK2, SF3B5, COPS9, GUK1, IFI35, RPL32, WASF2, RPL8, GTF3C1, PSMA7, CEBPB, MYBL1, LUC7L3, IKZF1, CAST, HNRNPA1, DNMT1, SH3BP5, PTGER2, KMT2C, TNFAIP8, GZMB, H2AC20, FAM43A, SOCS1, SKIL, GOLGB1, PDCD7, CDKN1B, SH2D1B, MT-ND3, PNISR, ZC3HAV1, RPS25, NDUFB7, HERC5, HOPX, ITGB1, ARPC5L, COX7C, APOBEC3G, RALGDS, VIM, VOPP1, NDUFS6, TMEM258, ARPC5, POLR1H, COX4I1, SH3BGRL3, RPS14, PDCD4, ZEB2, GZMH, SLAMF6, PLCB1, HLA-DQB1, BTK, GALNT1, PIM1, CTSD, TMEM219, S100A6, CYRIB, FCRL2, PTPN4, APOL3, CD320, CXCR4, NFKBIA, MNDA, VSIR, TMA7, SNRPE, RPS13, TUBB, MARCKSL1, RCAN3, FTL, NDUFB8, SRSF7, SELPLG, RPS9, RPS27, RPL35A, MS4A1, YBX3, ANKRD11, LYAR, ATP5MC3, NOSIP, SIRPG, ICA1, FKBP5, RBPJ, ST6GAL1, MRPL33, LGALS3, GTF2I, PILRB, GPX4, CDKN2D, C16orf54, FOXP1, SELL, SPTSSB, UQCRH, PITPNC1, ANKRD36, EIF3E, CD8A, RPL11, APMAP, ABCB1, HMGN3, TGFBR2, TMED2, KIAA1217, GMFG, GRK3, PTGDR, MT1E, NDUFB2, FTH1, SSR4, FNBP1, RUNX3, ARRB2, RAB37, ABHD17B, S100A11, CCDC50, SEPTIN7, GPKOW, SERF2, PHB2, IFI16, CD99, EIF3K, ACTR2, GSTO1, IFNG, CHD2, ARID1B, NCR3, ARID4B, SPRY2, DUSP2, RGS1, RPLP0, ATP5F1D, ZNF706, SEL1L3, GSTP1, PRDM2, KLRB1, RPN2, IFI6, MOB1A, DDHD1, PRF1, LASP1, ZCCHC7, ATP5MG, ITM2C, TUBB4B, CORO1A, SAMD9, PRELID1, SYK, STK26, BLNK, IL10RA, CTSC, LDHB, BANK1, S100PBP, IFITM2, CPNE1, ITGB2, CD40LG, MT-ND6, TCF7, TRAT1, EIF3D, TYMP, WNK1, BTF3, H3-3A, GNG5, DNAJC8, SNRK, MPHOSPH8, ENO1, IL6ST, FLNA, BATF, AP2M1, ARPC1B, KGD4, INPP5D, CSK, SLF1, RPL15, STK38, RANBP1, PRR13, TSPO, ATRX, BCL2, MAPK1, CCL5, ARHGEF3, PDE4D, TNFRSF9, OPTN, SLFN13, MATK, PASK, ERP29, ESYT1, TPST2, LAMTOR2, PIK3IP1, PSMB4, LEPROTL1, GBP5, SFPQ, ATP5PO, MYCBP2, GPR174, RPL18, RPS29, GLG1, SOX11, FGFR1, STMP1, LYST, VPREB3, RAN, MAP2K2, PIM2, CTSH, COPE, SEPTIN6, ISG20, DAAM1, TNFRSF1B, BIN1, HLA-DMA, RBM25, EIF5A, TMEM63A, SLC2A4RG, ISCU, SEC11A, GTF2A2, IRF1, FGFR1OP2, NKTR, TNFAIP3, IRF4, MYL6, CITED2, GRHPR, UQCR11, HBS1L, TMEM243, COX7B, RPS18, FABP5, ATP5F1C, MAL, RPL22L1, MEIS2, SNRPC, TRABD2A, BRK1, UXT, RPL12, ST13, CELF2, SUB1, AGTRAP, DNAJC10, H1-10, GLO1, CD28, FKBP11, S1PR5, PCDH9, TOP1, SELENOH, NDUFB5, PNRC2, BBLN, CASP8, CRTAM, LGALS1, ST3GAL1, CAPN12, SH3GLB1, BST2, ID2, XAF1, UBE2L3, EIF3L, MIF, SEM1, MX2, KLF2, MXD4, TNRC6C, MYO1F, STK4, MEF2C, PYCARD, METRNL, MRPS6, COX6B1, BCL11B, TPP1, MYL12A, ATP5MK, ODF2L, KLRD1, SRSF9, XRCC6, RTKN2, AIM2, CD200R1, TTC39C, JUN, ARID5A, NDUFB9, ITGAM, ZYX, CALCOCO1, ITM2A, JTB, KAT6A, PET100, SYNE1, GRK2, CLIC1, ADRB2, DGKZ, TRAPPC1, TCIRG1, KMT2A, PMCH, CAV1, MT-CO1, SET, RPL36AL, FOS, TAP1, MDH1, HLA-DRB1, AOAH, PRRC2C, TBC1D10C, RPL13, RPL7A, PDLIM1, SPN, PPP1R18, MT-ND1, LIMD2, APBB1IP, PSTPIP1, UBA52, TENT5C, EOMES, CIRBP, NDUFV2, DDT, PNRC1, MZT2A, TAF10, MEF2A, RASAL3, SAMD9L, ZNF652, CISH, CCNL1, RPL10A, HSP90AB1, RPL23, OAS2, ATP5MJ, IL18R1, RASA2, EVL, FGFBP2, RPLP2, ARL14EP, RPS15, POLR1D, AURKAIP1, IKZF3, ARPC3, LAT, RPL9, ZNF207, RPS8, MT-CYB, TBX21, SEMA4D, RHOG, CCND1, RTP4, SYNRG, RPS19BP1, TUT4, CD96, HLA-F, FASLG, DENND2D, NAP1L4, MRPL57, PPIA, IL10, SMARCA2, DDX3X, FCGR2B, CD226, VAPA, HLA-C, RHOC, CARD8, NSMCE1, TNFRSF13B, CFL1, SCAND1, NDUFA2, SCAMP2, SNRPG, COX14, NDUFA3, CALM1, STMN1, LMO4, DEF6, MZB1, IFITM3, CIITA, BASP1, TMC8, PKM, RSL24D1, BAZ2B, S100A10, AHNAK, MRPS21, PDCD6, CCDC107, PNN, RPL27A, NABP1, TLN1, CST7, STK10, CNIH1, PPP2R5C, SH2D1A, RPL34, ITGAX, NSD3, GHITM, NUCB2, H1-3, ARF5, GBP2, GLCCI1, APLP2, NDUFB11, DIAPH1, TXNIP, CX3CR1, ORAI2, ZNF683, ARL6IP1, H4C3, PABPC1, H2AZ1, CRIP1, PHACTR1, LAMTOR1, JUNB, TNFSF12, HCST, UBC, NDUFB10, MT1F, GZMA, RSL1D1, TNRC6B, PHACTR2, RABAC1, PTPN18, PLP2, TRMT112, PPP2R2B, COTL1, NCOR2, YWHAB, C1QBP, LTB, PSMA5, TGFB1, CHMP4A, MRPS34, ARL4C, ICOS, ANXA2, GPSM3, CHMP2A, PFN1, NDUFS8, OSTF1, PSMD7, TBCB, TNFRSF4, ATP1B1, CXCR3, SLFN12L, MX1, RPL13A, SPOCK2, LPGAT1, RAP1B, CASK, FCER1G, COA1, FYN, ERH, GNLY, GTF3C6, NIBAN1, SMAP1, TNFRSF14, SLAMF1, MT-CO2, DDX17, RPS4X, BLVRA, HSP90AA1, MBP, ISG15, RBM6, FCRLA, ANXA2R, EIF3A, SMCHD1, PTPRC, SLC39A10, NLRC5, APOL6, MT-ND2, HNRNPA3, CTSB, DYNC1H1, PDCD1, RPS21, NUCLEOLIN, DDX60, ITGB7, NAP1L1, GSN, C19orf53, AP1S2, IGBP1, PEBP1, RNPEPL1, RPS6, NPDC1, ATP5IF1, ZBTB20, CLIC3, ATP5PB, THEMIS, SRGN, COX5A, RORA, THOC3, PSMB8, EEF1D, GSE1, BUB3, RPL22, RPS11, TOMM7, IL2RG, RBX1, PRKCH, SERPINF1, FXYD5, RNF19A, SP140, EEF2, TMEM245, RPL19, MT2A, PSMA2, DUT, PAXX, BRD7, ITGB1BP1, CD44, AKAP13, STX11, TBCA, HLA-DPB1, POLR2L, OSBPL10, PTPN2, WDR1, PPIB, PSME2, HNRNPU, UGP2, NUCKS1, SNRPD1, MYL12B, PPA1, MTPN, HLA-DMB, BIRC3, SAMD3, GSTK1, EMP3, FGL2, UBE2B, NHP2, IER2, ANXA11, PTPN22, ITGA4, YWHAE, PPDPF, GTF3A, RPS7, RPS23, MT-ND4, DRAP1, IL2RB, OCIAD2, TUBA1B, ANKRD44, VMP1, IRF8, TPI1, BRI3, C1orf56, TIGIT, ANKRD12, JUND, CD52, EEIG1, BCL9L, GIMAP7, RPL23A, LY86, HSPE1, SHFL, ADD3, CSTB, C1orf162, COMMD6, PSMB3, RICTOR, HSH2D, UBL5, RPL30, SARAF, MAP4K4, SLC2A3, GGA2, LSM7, FAAP20, RPL3, PHPT1, HNRNPH1, S1PR4, CPNE2, SYNE2, IFI44, N4BP1, PREX1, MARCKS, CCSER2, FAS, CARHSP1, SEC61B, RAB27A, MICOS10, TSPAN32, TMEM123, MBNL1, RPS15A, MPP1, FGR, SKAP1, ZNHIT1, VDAC1, HSPA5, STX7, DGKA, CCND2, GPR65, MAP3K1, FCRL3, UQCR10, TOMM22, CTLA4, ATXN1, CD2, TECR, SORL1, ABCF1, POP4, TRPS1, KANSL1, GIMAP2, CARD16, NACA, CCND3, CXCR6, NDUFS5, GRK6, ARGLU1, CAPZB, TRIM22, RGS13, DDX60L, NPC2, OST4, RIPOR2, CD19, CD3E, PRMT2, SF3B6, FYB1, RTN4, DZIP3, PTPN12, GADD45B, SVIP, EEF1B2, DUSP1, PRKACB, AP2B1, ITGAL, FBL, VAMP8, RPL6, SH3BGRL, PAX5, HDAC1, ARPC2, FAM120A, P2RY8, CLPP, GLIPR2, LAYN, FKBP2, PLAC8, SIT1, UBE2L6, TMPO, CCDC141, RPL26, TMT1A, EFHD2, TNFSF10, RPL5, EIF1B, SLC25A6, APEX1, TCEA1, TUBA4A, RASSF1, MDM4, SIPA1, EID1, REL, WIPF1, USP15, CNOT6L, ATP6V0B, TC2N, CMC1, MT-ATP6, SNX2, CLNK, SEPTIN1, MGAT4A, RPL28, SASH3, DUSP16, GPRIN3, CHMP7, RAC1, LFNG, CD69, LDHA, ERN1, GAPDH, CDC14A, UFC1, ZBTB7A, RPL39, RGCC, CLEC2D, ATP8B2, DAPK2, CCR4, KLRG1, RESF1, CLU, INPP4B, CDC42SE1, TSPAN18, CXXC5, DDIT4, ZFP36L2, PDE7A, CPNE7, GRN, TRIM14, LST1, CD55, ATP5F1B, ABHD17A, BCL11A, STAM, MIS18BP1, DNAJC15, TXN, BLK, SKP1, NRIP1, HSP90B1, ICAM3, TMSB4X, DUSP4, GLIPR1, RPS17, LAMTOR4, DMAC1, VAV3, XCL2, SHISA5, PCBP2, ESD, HVCN1, AFF3, RHOF, SMIM14, NOL7, L3MBTL3, SPI1, TMBIM6, NUDT1, C11orf21, SQOR, PRKD3, APOBR, RPS4Y1, CCDC66, NDUFA11, GIMAP6, CCDC88A, SNX3, OAS1, DDX24, RGL4, MT-CO3, UCP2, PARVG, SEPTIN11, CHST12, PPM1K, NELL2, JAKMIP1, MZT2B, TLE5, OAZ1, COX7A2L, ADGRE5, PSMB6, AKNA, CD81, RPL27, PYURF, FOXP3, ALKBH7, RACK1, C12orf57, S100A4, CIB1, RPL35, PTK7, ARID5B, SEC61G, PGAM1, EIF1, GPR155, CMTM7, LITAF, MYC, NEDD8, BLOC1S1, PPP1CA, TPT1, PHF11, FMNL1, ACAP1, SELENOW, KLF6, NPM1, PHB1, METTL26, PGM2L1, CD164, PGLS, CDK6, LAMTOR5, FANK1, TBL1XR1, TPM4, POU2F2, IKZF2, IFNAR2, NDFIP1, SYTL3, TMEM14C, LY6E, NHERF1, SNU13, SNRPB2, VAMP5, PGK1, NCK2, SACM1L, NCOA1, SMAP2, RPSA, PRP4K, TRAPPC2L, DPP4, CHCHD2, SMIM26, PDE4B, MRPL51, CAPG, CD70, HSPA1A, PCNX1, IGFBP4, TRGC1, ANP32A, TYROBP, NDUFB1, SERPINB1, CCM2, P2RX5, ATM, ZCRB1, AQP3, NBDY, CTSW, TTC14, RNF213, IFIT1, DNAJC1, RPL37, GABARAPL1, NUDC, YBX1, BICDL1, MANF, IFT25, SUMO2, ZAP70, PRDX2, NKG7, MLLT6, IFT57, CXCL13, SELENOK, RAC2, TAGLN2, IRAG2, PIK3R1, KLRC2, N4BP2L2, BIN2, HLA-DQA1, NDUFC1, PCMTD1, YWHAZ, CNN2, NASP, SIGIRR, CCL4, FXYD2, AMD1, SUSD3, ARHGAP24, GBP1, MT-ATP8, IFITM1, FRYL, SUMO1, MYB, ID3, SLAMF7, RPS3, RNF7, GADD45GIP1, NFATC3, ANTXR2, DECR1, CD38, GZMK, ATP8B4, HMGA1, HCLS1, H2AZ2, SESTD1, RPS27L, ITK, YPEL3, EVI2B, SLCO3A1, TMEM50A, UBAC2, CLTA, RPS24, PTMS, CALR, RHOH, CEBPD, CHD9, RHOQ, SIRAL2, SF1, CD82, SLFN5, MGST3, ARHGAP25, RPS2, PBXIP1, RRBP1, FCMR, OGT, TCL1A, COX17, MCL1, AP2S1, NDUFA13, RPL36A, STAT1, PIP4K2A, FUT7, GPR171, TSEN54, PLEKHA2, HAVCR2, PTMA, CCR5, HLA-DRA, PDCD5, SLA, UQCRQ, LSM2, TESPA1, SNRPF, HMGN2, CHCHD10, KMT2E, CCDC88C, CD7, CD79A, YPEL1, ATP5MC1, SPCS3, TLE4, UBB, USP34, ICAM2, CD22, FKBP1A, CCR1, ATP2B4, PATL2, RPL29, BOD1L1, RPS3A, HIGD2A, COX8A, ABCA6, ARHGDIB, PSME1, FKBP3, CCNI, TOX, MT1X, SLIRP, IRF7, GIMAP4, FAU, SESN3, PRDM8, MT-ND4L, GNAS, ARHGAP26, BTG2, LSP1, TMEM256, MCUB, HELZ, EPSTI1, CD74, ATOX1, ATP5PF, TRADD, SRP14, PSMB1, KIAA0232, PPP1R14B, ORAI1, COXFA4, FOSB, SLC38A2, TGFBR3, RWDD1, CORO1B, KLRC4, NCOA3

Column: media-2.xlsx-Supp_Table_4-Unnamed_7
Caption: seven patients, including four CSF specimens from Non-Hodgkin’s B-cell lymphoma patients with leptomeningeal involvement (**Supplemental Table 1**)
Genes (2221): ELF2, HOXA10, RUBCN, RAD51AP1, ID2, TAMALIN, HSPA5, SUZ12, ATAD2, LSM8, FBXO5, ARID1B, CENPW, CTNNB1, DGKA, USP48, UBB, TLN1, UBL5, CELF2, UPF3A, AFTPH, ARRDC2, CYBB, SMDT1, SPG7, AKAP13, MTIF3, VDAC1, CDCA7, TDG, SMC4, ZNF581, TP53, MTPN, ANP32E, SSR4, GGNBP2, PHB2, TMBIM6, SEPTIN6, PNRC1, RPL36, TMSB10, AURKB, RAB11FIP1, HLA-DPB1, HNRNPA0, GGH, GDI2, ARPP19, VCPIP1, SNRPA1, HSH2D, TAX1BP1, ELOC, CNOT6L, TCF4, GPBP1, OGT, LBH, PRDM2, BRD8, MT-ND5, CHCHD1, PPIA, CCAR1, HDAC9, VDAC2, H2AC20, SMCHD1, DDX5, CCT3, YTHDC1, L1TD1, HADHA, TCEA1, HNRNPD, ADD1, TUBA1B, PGAM1, SAT2, CHPT1, UTRN, LBR, LLPH, MGAT2, MAP1B, SRRM2, MRPL33, MDK, CPEB4, UBXN1, SSBP4, IL16, PRP4K, MT-CO2, JMJD1C, G2E3, MXD3, GRHPR, SETD2, H1-2, CHST2, FGD6, CDC42SE2, CDK14, GAPDH, GTF2F2, RPSA, FAM43A, ATP5MF, MYO1E, HSP90AB1, SHCBP1, TRIM38, PRKAR1A, STAU2, SYVN1, RFTN1, MRPL14, FTH1, LDHA, NCK2, COBLL1, USO1, CALM3, PSMD9, NRDC, CDKN3, PTP4A1, CDC20, ARID4A, EIF1AX, CDK4, SNRNP70, H3-3A, NOL4, MRPL12, RPL34, FUBP1, SYNCRIP, CTCF, SRSF10, TXN, MRFAP1, IQSEC1, CLIC1, HSP90AA1, ETNK1, UBE2R2, CLSTN1, SPINT2, NIPBL, SAMD1, RPS6, KRT10, ATP5IF1, HMMR, NCOR1, CFLAR, EIF4G3, RNGTT, COPE, NT5DC2, DENR, HERC2, KCNK12, DMXL1, ID3, CD82, USP8, ITSN2, MZT2B, P2RX5, RPL41, RPS15A, ATP5F1C, GNG2, TPI1, BIRC5, PRDX3, TXLNG, SAMD7, CDCA7L, ARL6IP1, LYPLA1, LRRC75A, SAMD9L, CCNL1, SON, CENPU, MAD1L1, EPCAM, ZBTB48, MECP2, ANAPC11, HM13, ARPC5, FCRL1, NOLC1, MCM3, HSPE1, FBXW7, DDX39A, NPEPPS, DTX1, AICDA, RALY, TCL1B, ARHGEF39, KLHL6, PPP1R14A, RCC1, ST6GAL1, ST8SIA4, HPCAL1, CLNK, SMPD3, DAAM1, CNPY2, ARF4, NUCLEOLIN, FADS1, GTF3A, SLTM, CCT6A, ACTG1, PTPRJ, IKZF1, NDUFAF3, PPP1R2, SUGCT, PTPRC, EMP3, CHCHD7, FCRL5, MT-ND6, ABCA6, CREM, NUDT5, CNBP, SNX9, RPS4X, EIF3G, PHF19, PTMA, TRAF5, NFE2L2, SRSF9, LMO7, RPS20, MSH6, GOLGA4, ALKBH7, ZDBF2, MCRS1, DNAJC9, H3C3, RPS26, IK, IMP4, CDC42, DBI, NDUFB4, LYAR, HNRNPAB, GTF2E2, CCDC34, PPIF, PSD3, SMC6, EEIG1, SENP7, NR3C1, ERLEC1, MRPL15, SEL1L, SATB1, MDH1, CCND3, KIF22, PCNA, LRRFIP1, CGGBP1, WDHD1, CNTRL, HNRNPF, MBD4, SMIM19, PRR13, LSM4, TSPAN14, RPS27A, SND1, TTI2, PCLAF, FEZ1, RBM5, TMT1A, DDX3Y, DDX54, GSTP1, NACA, H3C2, NOP53, SKAP2, SRP9, LGALS9, CCDC18, CHEK1, SNX3, IKBKB, SMIM14, ACTR3, SMG1, PRDX4, PSMB7, PHEX, C1orf162, SCN2A, COX6C, FUS, TNS3, H4C3, AKR1B1, TENT5C, SUB1, PLXNA1, PDCD5, ACSM3, TBC1D9, CCDC88A, TRIM28, MELK, CHMP7, ACAP2, VPREB3, NKTR, ANKRD44, ITM2C, SQOR, CACYBP, LOXL2, RBBP7, GMFG, RPN1, ADAM19, RGCC, MRPL20, LY86, MT-ND4L, CCNL2, GLO1, ZNF644, PHF6, HCST, EEF1D, RESF1, RPS18, XPOT, SIPA1L1, NOP10, UCP2, EEF1B2, CKAP5, PRKDC, AKNA, RAB29, VPS37B, YEATS4, XRCC6, HSP90B1, CFL1, HLA-E, MKI67, SSBP2, ELF1, ASH1L, FDPS, TMED9, TMEM156, SPIB, ERN1, PDE3B, SUSD3, ATF5, MAP3K7CL, IPO7, TTK, PDE7A, PGAP1, CLPTM1L, APEX1, FDFT1, CBX1, BZW2, VPS13C, TRANK1, OTULIN, MYBL2, UBE2T, NHP2, DHX36, FCMR, LMO2, BLOC1S2, RAPGEF1, GPSM3, PPM1K, PSME2, CCNG2, SKIL, HDGFL3, MAT2B, PHACTR1, GINS2, SAC3D1, CIT, STMP1, CCDC59, SF3B5, PYHIN1, STAMBPL1, CD37, SNU13, RCCD1, KLRC2, ZNF791, CERT1, EZH2, MICOS10, STAG2, CCNB1, MRPS6, HLA-B, SURF4, OXLD1, TSTD1, ANKRD26, CNOT1, UHRF2, CHD1, LGALS1, RPL21, FOSL2, DOCK10, SYNGR2, ERO1B, COX7A2L, SMC2, ME2, KLHL14, RABAC1, RHEB, EPM2AIP1, IPO5, HLA-F, SSR3, SKA2, RHOF, GLIPR1, TOP2A, CEP350, GPCPD1, CISD2, KIF20A, CHL1, CAPG, WWC3, CDCA8, MYO6, SET, FLNA, PNISR, IL4R, PSMB2, TROAP, FAM241A, H3C8, CDHR3, RFC4, KIF4A, FAM177B, TCP1, OSTC, MME, SOX9, RIMKLB, NOVA1, UPF2, MT-ND3, SBNO1, GPR18, TMSB4X, UBXN4, NSMCE3, CD72, JUN, GIT2, SSR2, WIPF1, UBE2G1, CHCHD5, NUCKS1, MYDGF, RNASE6, DIAPH3, RNF19A, TOMM22, GTPBP4, PRNP, TACC3, NDUFS6, DNMT3A, KLF3, CKS1B, MGMT, ARGLU1, PSMC5, CENPM, CALM2, RASGRP3, RAB2A, IRF1, RPL26L1, LSP1, ANAPC16, ARFGEF1, EBF1, ACAT1, GNPTAB, MMS22L, AGMAT, NSD2, RPS2, OSBPL8, MYH9, ASCC1, RRM1, PKIG, H2AC12, SNRNP200, PARP4, TTC14, RPP25, ATP5MJ, LSM7, ABCG1, SPATS2, RPL38, DECR1, BACE2, ATP2B1, UQCRH, ADA, AGO2, HMGB3, DBF4, RNF7, NR4A2, NCOA2, HNRNPR, RPL8, PHC3, ZC3HAV1, USP16, HSBP1L1, ORMDL1, TSHZ2, LPGAT1, CCT7, STRAP, FABP5, TMC6, PDLIM1, DSCC1, PLEKHA2, SNRPE, HMGB1, DMD, SP110, SPATA13, ARL6IP4, GPAT4, NOB1, ZBTB38, UBE2W, CBX3, FKBP4, FBXO43, SORL1, AUTS2, CALR, C11orf58, RAC2, CCDC88C, KHSRP, RIPOR2, HPS4, PDIA2, RPS10, RPL35A, NUSAP1, AKAP9, GNB5, SARAF, USP1, TATDN1, BMF, MRPS35, RPL12, CAPRIN1, CYB561A3, STAG1, LTB, GNG11, ETFB, HNRNPUL1, NAP1L1, RCSD1, SIDT1, DTYMK, RNF213, DUSP22, LARP1B, PDIA4, PBK, CCND1, STIL, GOT2, BMP7, DUT, ATP5F1E, RPS19BP1, NPM3, LSM3, SPC24, RPL36A, NCKAP1L, MYG1, TES, MRPS15, RBMS1, FCRL2, HNRNPM, NDUFB5, OAT, KHDRBS1, HNRNPH1, DDX17, TGFBR2, ASXL1, DHRS9, MCM5, MLEC, MND1, YWHAZ, USP15, TBC1D10C, EIF5B, SIVA1, CAMLG, CASP4, SLC2A3, COL19A1, GMDS, RNF8, RBM38, ACADVL, IFIT3, MICOS13, BCL7A, INHBA, TMEM106C, RMI1, GNA13, EIF3A, PAK2, FKBP2, SFT2D2, MCTP2, SEC11C, EIF2AK4, BLOC1S1, RBPJ, MXD4, B2M, SEC24D, MTDH, SNRNP25, TCF3, H1-5, BANK1, NSMCE1, ADAM28, SGO1, RPS17, CCT8, TRAP1, TOMM20, FMNL1, S100A4, JPT1, PRDX6, NDUFAF2, SPATS2L, SRRM1, RPL22L1, CKS2, NUFIP2, HMGN3, NOL11, EIF1AY, KRTCAP2, SERP1, RPL24, UBXN8, DNM1L, TMX4, SYK, MYO9B, C1QBP, IL2RA, SLFN5, KNSTRN, PARVG, RPF2, GLRX, IRS2, ATP5MC3, STK4, KANK2, SUGP2, H1-4, FYN, CENPK, HCLS1, NUF2, TTF2, XBP1, CD47, CENPH, QSOX2, MEIS2, PA2G4, EMG1, DAXX, ELOB, ORC6, RPL26, DAD1, EIF1, CEMIP2, OFD1, CD83, NFATC2IP, OAZ1, TBL1XR1, TMEM68, RABGAP1L, KLF6, GSR, FOSB, MZT2A, FNBP1, CD74, NOP56, ACTR2, STIM2, NCF1, EID1, SEC31A, TUBB4B, TPM4, SYAP1, RPS12, NFIA, PRDX5, EIF4A3, MZB1, SMC5, CS, KLF2, RAD21, GGA1, DNAJC1, WNK1, RBM3, MRPL41, BBLN, SLC5A3, ADAMTS6, HDLBP, COMMD6, ILF2, UNC93B1, OSBPL10, POLR3GL, DYNLL1, UQCC2, GPR183, KLHL24, TIMM13, ARPC5L, PARK7, SH2B2, TRIM52, SP100, APH1B, RBM33, MDFIC, NDUFB9, ITPR2, RRP7A, MDM4, BEX4, IMMT, SLC1A4, RPL29, PPP1R10, MT-ND1, POMC, IDH2, BRCA2, B4GALT1, VDR, NCAPH, MPHOSPH9, RIC3, NPLOC4, CYCS, MBNL1, CNR1, LSM5, DHFR, BLNK, APOBEC3C, DYNC1H1, PQBP1, MRPS26, EIF2B1, EVI2B, LRRK1, LRP10, NAA38, PARP15, PLBD1, S100A11, COL9A3, PPDPF, CDKN2C, DCAF7, HYOU1, TMED5, ATP6V0E1, ATP5MC1, HNRNPK, HDAC1, ANP32B, ZFAT, IER2, YBX1, KPNB1, SRSF2, OST4, MBD2, NCAPH2, ETFA, STX2, HNRNPA3, DNAJB11, TERF2IP, MMAB, GGA2, RPS24, PBRM1, TOMM7, FKBP3, FAM107B, ARHGAP11A, KIF14, CD79A, REXO2, CDC40, SUMO2, SYTL1, DNAJB9, RBBP6, CCM2, CDK2AP2, UBALD2, RPS3, CASP8, CMSS1, POU2AF1, MACROH2A1, TALDO1, SELL, AHR, SP140, ADAR, PNN, FAU, CHMP1B, UBN1, MIF, IKZF3, RACK1, UBE2I, CCT2, PEG10, BTG1, KIF18A, IFT25, BTNL9, MRPS33, HLA-DQA1, TPX2, CKAP2, ATP5F1A, SNRPG, ZBTB20, PRELID1, LPP, MT2A, LAPTM4A, TGS1, INTS6, CNPY3, MAZ, ATAD5, CREBZF, BAZ1A, BTAF1, UQCR11, NMT2, ZCCHC7, IFI16, SPDL1, MSI2, CCT5, C12orf75, CCDC137, PTPN18, IFT57, SETX, TIMM10, MYBL1, TXN2, CREB3L2, UBE2D2, QKI, GNAS, DAP3, ZMAT2, GPN3, ITGAE, MEF2A, RPL7, BEX2, RPL23A, ADI1, OCIAD2, CDK1, FZD3, MFHAS1, MIS18BP1, LAMTOR4, RAB8A, LRCH1, PFDN5, ANKLE2, RAN, NUDCD2, H2AZ1, HLA-DRB1, LHPP, TRIM56, ATRX, MAN1A1, AIM2, ZWINT, GAPT, PLIN3, METRNL, ARHGDIB, ARPC3, PRKAR2B, MCM7, CIB1, TLK1, ZNF638, DNAJC12, ZNF827, PPP2CB, SPCS2, SMARCC1, RPL11, LARP1, TRIB2, LMNB1, GOLGA8A, EML6, RPL10A, SSR1, PHF14, NCAPD2, ATP2A2, RPL4, PTTG1, PLSCR1, NUDC, RPL14, RPS5, RALGPS2, ENTPD1, PPP1CC, RPL31, TMA7, PWP1, TUBB6, MTSS1, HDGF, PITX1, RPS29, H2AX, KDM4B, SOD1, KNL1, CIRBP, TOB1, BRI3, WNK2, ATP5F1B, PIM2, COX20, NDC80, FAM111B, PRR11, THOC2, RHOA, GSTZ1, CBL, CTSH, ESCO2, RPL37A, CLEC2D, RPS8, MSRB2, MRPS16, PITPNC1, RRM2, RPL35, UBE2H, HLA-DQB1, ATF4, BAZ2B, MRPL51, ZFP36L2, RPS16, ITPR1, KRR1, DDX6, EEF2, SEC14L1, SKI, PCBP2, CHCHD2, MARCHF1, CCR10, HIBCH, CDK5RAP2, UGCG, M6PR, TMEM243, PAFAH1B1, CORO1A, DTL, SEPTIN9, UBE2J1, TPD52, JARID2, DLGAP5, HNRNPU, EIF4A2, CD9, RPL23, MPEG1, RPL18, TMED2, ZNF92, DCP2, THG1L, CDK12, BASP1, ACSF3, PFKFB3, PMEPA1, NASP, CFAP97, CENPA, PLP2, VPS29, CENPF, SLC75A1, H1-3, NDUFV2, UBE2C, KIF21A, SRM, CANX, IFI6, RPL6, TGIF1, MS4A1, LMAN2, TMEM131, MAD2L2, GTSF1, MDM2, EDEM1, CYBC1, PFKFB2, PRKX, CLIP1, VAMP2, H2AZ2, CDK11A, RMDN1, PYM1, MRPL18, S1PR4, RFC3, DERL1, PSMB1, SNRPB, TSPAN13, LUC7L3, TACC1, SYNE2, ECT2, SNX5, TRAPPC2L, CSTB, TAF7, POLH, H2AJ, PABPC4, LGALS3, METTL1, HSPH1, YWHAQ, BARD1, CYTIP, EIF4EBP1, PSMD2, TUT4, LAPTM5, EMC10, ARPC1B, TMEM123, RPS13, FANCI, TASOR2, STAP1, TOPBP1, SYF2, TLE4, DDX3X, HLA-DMA, ORAI2, CLNS1A, RBM6, BUB3, CMTM7, MCL1, PARP9, STAG3, PPIG, NIN, GPR34, LIMS1, TXNIP, TSPO, NDUFB2, NCOA7, CCND2, RPS14, SMARCA5, EIF4B, PMAIP1, VASP, MLF2, TSC22D3, MRPS34, SH3BGRL, GNG5, EIF2AK1, ARHGAP25, LETMD1, ATF7IP, LRR1, SYPL1, CBLB, MRPS21, SOX11, NPC2, ZNF207, APBB1IP, BTG2, CYRIA, STRBP, KDELR2, LDHB, SRSF4, JSRP1, SRPRB, AHCY, MRPL42, HRK, MT-CO3, BDP1, CD27, VDAC3, WDR76, MAST4, LY96, TUFM, STAT4, SH3KBP1, BOD1L1, NEFL, ZNF302, CYRIB, RGS1, MGAT5, MTHFD2, RPL19, KDSR, MT-ND2, MBNL2, BCL6, C21orf58, SF3B2, MIER1, CHLSN, CTSZ, IGF2BP3, COX6A1, PFKM, OXCT1, KIF20B, HNRNPA1, CLIC4, TUBA1C, DCTN2, DRAP1, SLC9A7, RPLP0, E2F1, RBBP8, ZNF706, TAF1D, HLA-DMB, CCDC12, ITM2B, PBXIP1, TAF15, CXCR4, LIMD2, ITGB3BP, TMPO, CD22, CDKN1B, MARF1, SESN3, RTN3, RPL13A, PLAG1, RSF1, ARL4A, GPRIN3, RTRAF, ARPC2, GTF3C6, CNN2, FERMT3, MAPK10, PAICS, IRAG2, PHF3, ARL11, PDE4B, CD70, APBB2, ANXA5, TYMS, TNFRSF17, AP2M1, PDXK, TMSB15A, RPL39, ABI1, SMS, MOB1A, RPAP2, SNRPC, BMPR2, RPL36AL, COPS5, NDUFB8, RPL13, ISCU, RSL24D1, MORC3, ARL15, USP6NL, BRAF, CCDC50, BANF1, SNRPD2, KRAS, RTKN2, NCAPG2, TTN, PCSK7, KCNMB3, CARD11, SMARCA2, SEMA4A, HSD17B12, CEP192, PDIA6, SS18L2, ACTB, LMAN1, HSPA8, CCDC6, AMZ2, TRIM44, SCX, CCNDBP1, ARRDC3, ZBTB16, ATP5PF, NHLRC3, NCAPG, ESPL1, KLHL42, NR4A3, CDV3, ENTPD4, PRMT1, PEBP1, APPL1, NUP210, NDUFA11, GCSAM, BNIP3L, MARCKS, SULT1A1, SUMO1, HLA-A, CARHSP1, RBM26, EPS15, PRKCB, EMB, C1orf56, PSMB8, SMARCD2, SERPINB1, RGS12, FCRLA, MCOLN2, ISG15, NONO, ANXA6, PRRC2C, GOLGA8B, RCC2, PPIB, RPL39L, KIF11, CKAP2L, JCHAIN, KHDRBS3, MAP2K2, PSMD14, TKT, DAPL1, TPR, ROBO1, SEMA4D, RPL7A, ASF1B, PSMA7, MAPK1IP1L, TUBA1A, APOBEC3G, BTF3, SAPCD2, IRF2BP2, TMEM18, DSTN, SPAG5, AHNAK, VEZT, POU2AF3, EIF3M, EIF5A, SNRPD1, DNMT1, CSK, KCNN3, SPOCK2, ATP6V1H, CNP, GATAD1, BCL11A, HGSNAT, PPP2R5C, TMEM59, CEP78, RPS4Y1, NUDT1, SUPT16H, CLSPN, RPL32, PNRC2, SEPTIN7, CD99, DCK, BRI3BP, IFI44L, WEE1, RARA, VOPP1, UGT2B17, FKBP1A, SELENOS, GCC2, LIG1, CD24, MT-ATP6, ANP32A, CCDC14, COTL1, RGS13, CAMK2N1, SMC1A, RPL37, SDCBP, CYBA, IQGAP2, SCD, JMY, PSMA5, MANF, ARID4B, TOP1, PKM, C6orf62, POLR2L, EIF3L, TUBB2B, RNF41, NOL9, ODC1, CSTA, AP3S1, RPS27L, OS9, HERPUD1, GM2A, ACADM, UCHL1, GAK, BPTF, PPA1, DDOST, NT5C, UFM1, XRN1, CBX5, RPS28, PTPN6, TM7SF2, CD52, KAT6A, ATP5MC2, CHCHD10, CDC42SE1, CHD2, FCRLB, CREBRF, DNAJC10, TNRC6B, NDUFS7, EZR, SKA3, S1PR2, S100A10, SSRP1, MT1X, ATM, ETS1, SLC38A1, KIAA1217, RHOQ, DEK, IL10RA, CXXC5, FGFR1OP2, SELENOK, MEF2C, PPP1CA, APP, SPTBN1, TFDP2, IRF4, ANXA2, GLRX5, HNRNPA1L3, ARL4C, ZNF292, XAF1, NREP, YAF2, TPM2, SUCLG1, CAPZA1, PIF1, SLC35E3, CD79B, FADS3, RBBP4, BTN3A2, MCM10, RPS15, FKBP11, OSTF1, GLG1, MPC2, RPLP1, TMEM154, RRBP1, SLC15A4, MTCH2, LTA4H, SCLT1, RANBP1, RERE, ARMC1, CTSS, YBX3, HNRNPH3, E2F8, ALYREF, JAK3, ALOX5, TXNL4A, RBMX, ANKRD11, BACH1, CSNK1E, YPEL3, TECR, EIF2AK2, ANKRD12, CHD7, SLC39A10, MRPL54, RPS19, AFF3, TEX9, ZFAND4, RPS3A, COPZ1, ISG20, HMGB2, TAGAP, GAB1, NDN, DDX46, STT3B, PSIP1, SEC62, DPYSL2, TAP2, PSAP, SPCS3, ARMCX2, SOX4, CSNK2B, NDUFA12, LAX1, DNAJC3, POLQ, SEPHS1, CFAP251, CST3, ATP1B3, PCMT1, ZC3H7A, SRSF5, SMAP2, CASP3, EEF1A1, DOCK8, CENPC, RHEX, CCDC85B, WBP11, PTGES3, MPHOSPH8, LIMD1, AREG, TRAF3IP3, ANAPC5, PSMC1, CCDC191, ARHGAP15, RPL22, CDT1, TRAM1, DCTN6, SLC25A3, NXN, SPC25, MICAL3, BST2, FOS, DUSP1, DDX24, RGS10, ARPC4, P4HB, CEP70, KIF23, PDIA3, CXCR5, PHB1, ZNF331, TIMELESS, ZBTB10, TUBB, HMGN2, RACGAP1, HIGD2A, PET100, CRELD2, INPP5D, STX7, TLR10, SERF2, RRS1, SV2C, BIRC6, CALHM6, KIF15, USP53, HSPD1, SRP54, COX5A, CCR7, POLR1D, PIMREG, FOXP1, FBP1, ICOSLG, TRAK1, BAZ2A, ZFP36, AKAP17A, SHMT2, PFN1, CD55, TFRC, CMTM6, MRPL32, BRCA1, CNOT2, MAD2L1, SF3B1, PABPC1, ZNF506, FAT1, CHRAC1, PABPN1, CLINT1, NUDT21, HMGN1, GNG7, BRD4, DRC9, MRPL4, ADTRP, PCED1B, STAT1, BCL2A1, PEX5, MYC, H1-10, EIF4G2, DCAF12, TXNDC11, NME4, GYPC, FBL, CNR2, SGO2, CIP2A, NDUFA9, TYROBP, MARCKSL1, RPIA, PARP1, ENO1, ROMO1, PHYKPL, CENPE, CD200, TBCB, RAC1, CCDC69, TXNRD1, LDLRAD4, SFPQ, EIF3K, PRDM15, SWAP70, RILPL2, PGLS, KDM2A, LRPAP1, NSD1, ANKRD37, PPP1R15A, ATP6V1G1, MSH2, FEN1, WDR11, MAK16, RSRP1, LARP4, SMC3, EIF3D, S100A13, TMEM70, PRPF38B, MORF4L1, JUNB, HSPA9, LIMA1, ZEB2, CCPG1, DHTKD1, AP3B1, PCF11, TOP2B, MRPS12, KMT2A, FKBP5, STK17B, H2AC11, NGLY1, CARD8, DEPDC1, RPS23, KMT5A, U2SURP, CD69, PLEK, TK1, MIS18A, MT-CO1, LY6E, TMED10, POLD2, FAM111A, CCDC141, MAP3K1, TFDP1, MZT1, CEP55, WARS1, SNAP23, RPL28, EIF2S2, CDCA5, WASHC3, PTBP1, IP6K2, ATP23, CARD16, COXFA4, ADISSP, CLEC2B, NFKBIZ, RPL3, CAND1, CHD3, LNPEP, HLA-DRA, USP36, TIMM8B, CEP295, BLK, UBE2S, SF1, CD46, ARAP2, HIRIP3, TAGLN2, PPM1G, OGA, RANGAP1, CYTH1, HIPK2, SRPRA, N4BP2L2, REL, PCM1, SRSF7, RNASEH2C, JUND, EML4, PHGDH, SLIRP, STARD7, VCP, LY9, RUBCNL, COX8A, IRF8, TTC3, MX2, AHSA1, BCAS4, KANSL1, RNASET2, ALOX5AP, MACROD2, OSBPL11, RHOBTB3, NUCB2, XRCC5, YPEL5, FAM167A, KTN1, ATXN2, CAP1, BEST3, TBC1D4, DEF8, RAB7A, ANLN, MAT2A, EIF1B, YWHAH, SH3BP5, TFAM, GOLGA7, ZFP36L1, PJA2, NCAPD3, SQLE, CKAP4, SSH2, CDCA3, DDIT4, PSMC3, RB1CC1, FGFR1, TPM3, GABARAPL1, SAMSN1, SH3BGRL3, TCL1A, PSMB9, PHYH, SUPT5H, TOX, CHI3L2, PLEKHF2, TGOLN2, FIS1, CALM1, CCDC25, RASSF6, CHURC1, SMARCB1, VIM, ABLIM1, FOXM1, BATF, NIFK, STAC3, RNF187, SNRPF, ARID5B, PCDH9, PRDX2, USP34, NANS, DDX21, LAMTOR1, PSMA4, PDCD4, NPM1, RPA1, RBIS, C9orf40, JTB, EIF3E, SERPINF1, CLMB, LMO4, UQCRB, ELAPOR1, PLEKHA1, BCL2, BIN1, STAT3, DCTN3, TSFM, NME1, HMGA1, KHDC4, MFAP1, MACF1, PLK1, NUMA1, MYL12A, RAB8B, TNFAIP8, GMNN, GPX4, TDRD15, RPL30, TERF1, CERK, CD44, RNMT, NEK2, MT-ATP8, INCENP, ASPM, STK17A, FGD2, PDS5B, HLA-C, PPHLN1, ARHGAP30, ACAP1, MRPL57, NIBAN3, CCNC, CLK1, RBM8A, UTY, BNIP2, METAP2, TMF1, TMEM131L, TLE5, PRDX1, CAMK2D, MCM6, EBPL, RASGRP2, ARMCX3, TNFRSF13C, JAK1, CAPZB, RPA3, CELF1, LMBRD1, S100A6, C12orf57, BCL2L11, RAB3IP, MXI1, GTSE1, AKAP8L, LITAF, COX14, IFITM2, EMC9, EIF4A1, SEPHS2, COLGALT1, MTERF4, PRC1, KLHL5, PCNT, SNX29, HLA-DPA1, PPP1CB, GLS, ADD3, DNAJB6, CCNA2, SHISA5, MSN, BUB1B, PARPBP, GLRX3, TUT7, H3-3B, TMEM208, EMILIN2, IQGAP1, RELB, TBCA, RTF1, RBFOX2, SNN, FAM133B, HP1BP3, HEBP2, PRDM1, SRGN, TRABD, FTL, ARL6IP5, YWHAB, TRIM22, ERH, SIT1, TNFRSF13B, BANP, TAOK3, MCM4, GNAI2, MKNK2, GRK3, WRN, WASF2, KPNA2, KCNK6, SAT1, MYL6B, STK10, CRIP1, PTPN1, CEP57, VAMP8, SNX2, SERBP1, HJURP, FAM216A, RGS2, ATP5MK, FILIP1L, IRF2, JOSD1, IDS, IMPDH2, SIK3, SMAD1, RPL5, N4BP2, FXYD5, BIRC3, AURKA, ASRGL1, GTF2A2, ETS2, FNTA, VPS35, SEL1L3, ZNF831, ZNF91, LYN, SEC61A1, MRPL52, ELL2, ARID1A, SLBP, BACH2, LCP1, DAPP1, ATOX1, ATXN1, CCDC117, STT3A, BBX, CD38, COPS6, SEC61B, CHD9, FUT8, RBM25, EIF6, DEPDC1B, CISD1, PSMB4, GOLGB1, GADD45GIP1, SC5D, HINT1, BCAT1, FYTTD1, DTX3L, SLC35B1, KMT2E, EVL, KAT6B, TMEM256, HAGHL, MYCBP2, CDC25B, MAGOHB, GHITM, RWDD1, ZRANB2, SAMD9, NEIL1, TMEM258, PRKD3, SPAG4, CUX1, DDAH2, PYGO1, RPS11, SMARCA4, TXNDC17, SGK3, CD53, MRPL13, CEP85L, SEC61G, FBLN2, DERL3, PLEKHG1, CCNB2, CCDC167, NDUFA3, UBE2B, CSPP1, ZDHHC21, RHOH, MRPS7, WDR43, ZNF106, ARF1, RPLP2, GCHFR, RPL27A, EEA1, BICD1, RSBN1L, PXMP2, KIF2C, KIAA0040, CNOT7, RSRC1, TMEM38A, FBH1, P2RY14, CDCA2, WSB1, H2AC16, POLR2I, POU2F2, HNRNPA2B1, RPS27, PIM1, SLC25A5, ARHGAP24, OLA1, TRA2B, SAE1, CHST15, ITGB1, MT-ND4, SDF2L1, BSG, SRSF3, ANKRD13A, HDAC7, UBE2V2, ALDH5A1, NOPCHAP1, RPS21, RAP1A, RPL17, CCT4, MT-CYB, ATOSA, SLA, UBC, ESD, UBE2N, CCNF, RNF144B, RAB34, CIITA, ROCK1, KIFC1, ANK1, ZNF860, TRAPPC6A, HELLS, NDUFB1, NDUFC2, STMN1, BUB1, MTURN, NFKBIA, SPCS1, MAP4K4, TYMP, BEX3, UBE2F, CTHRC1, SIRAL2, CD48
